Paper: PMC9818857
Source: Rummagene, which extracts columns of genes from supplementary tables. Genes are given as human symbols even where the study used another organism, and not in the table's order.

Column: foods-12-00152.nxml--Indicator
Caption: (HTMT) ratio. The external factor loadings were all more than 0.7, as shown in **Table 4**  Factor loadings and VIFAK1AK2AK3GK1GK2GK3GK4PPQ1PPQ2PPQ3PPQ4T1T2T3T4PI1PI2PI3PI4PI5PB
Genes (12): AK1, AK2, AK3, CD4, GK2, GK3, PI3, SERPINA1, SERPINA4, SERPINB1, SERPINB5, SLC25A5
